Paper: PMC3626776
Source: Rummagene, which extracts columns of genes from supplementary tables. Genes are given as human symbols even where the study used another organism, and not in the table's order.

Column: 1471-2164-14-229-S6.xls-Sheet1-Gene_list
Caption: similarly, there were 270 RefSeq homologous cattle genes located within or partially overlapping with 10**6**  Additional file 6: Table S7CNVRs overlap with known disease-related genes in the DGV database  Click here for file
Genes (317): ADAM30 ADAP1 ADGRV1 ANKRD34B ANKS1B ANO10 ASPH ATP6AP2 ATRNL1 BCKDHB BTBD3 BTBD6 CA10 CAMK1D CD1A CD5 CFAP57 CFAP61 CHCHD2 CHRM1 CHRM5 CLSTN3 CLVS1 CMAS CNTN3 CNTN4 CNTN6 CNTNAP3 CNTNAP4 CNTNAP5 CRACD CRNKL1 CTNND2 CWC27 DAZAP2 DENND6A DENND6B DEPDC1B DHFR DMD DNAJC21 DPP10 DPY19L1 DPY19L2 EGR1 EHF ELOB ERBIN ETF1 EYS FBXO5 FILIP1 FOXN3 FOXP2 FSTL4 GALNTL6 GK GLCCI1 GUCY1A2 GULP1 GUSB HBA1 HBA2 HBM HBQ1 HBZ HCN1 HMGCS2 IFI27L1 IFI27L2 IGSF21 IKBIP KCNH1 KCNH5 KDM3B KIF2A LINGO2 LMO1 LPCAT3 LRP1B LRRN3 LUC7L MAGT1 MAMDC2 MAPRE2 MPG MRGPRG MRPS24 MSH3 MYT1L NCAM2 NCEH1 NCKAP5 NDUFAF2 NDUFAF6 NELL1 NLGN1 NLGN3 NLGN4X NPAS1 NPAS3 NPRL3 OLFM1 OLFM2 OLFM3 OR10AD1 OR10AG1 OR10G2 OR10G3 OR10G4 OR10G7 OR10G9 OR10H2 OR10H4 OR10H5 OR11L1 OR12D2 OR13G1 OR14A16 OR14C36 OR14I1 OR1A2 OR1C1 OR1F1 OR1S1 OR2A1 OR2A12 OR2A14 OR2A2 OR2A25 OR2A4 OR2A42 OR2A5 OR2A7 OR2AK2 OR2B11 OR2F1 OR2F2 OR2G6 OR2H2 OR2J2 OR2L13 OR2L2 OR2L3 OR2L8 OR2M2 OR2M3 OR2M4 OR2M5 OR2M7 OR2T1 OR2T10 OR2T11 OR2T12 OR2T2 OR2T27 OR2T29 OR2T3 OR2T33 OR2T34 OR2T35 OR2T4 OR2T5 OR2T6 OR2T8 OR2V2 OR2W3 OR2Y1 OR4A15 OR4A16 OR4A47 OR4A5 OR4C11 OR4C12 OR4C15 OR4C16 OR4C3 OR4C45 OR4C46 OR4C6 OR4N5 OR4P4 OR4S1 OR4S2 OR51G1 OR51G2 OR51L1 OR51Q1 OR52K1 OR52K2 OR5AS1 OR5D13 OR5D14 OR5D16 OR5D18 OR5F1 OR5I1 OR5L1 OR5L2 OR5M10 OR5M3 OR5P2 OR5P3 OR5T1 OR5W2 OR6B1 OR6B2 OR6B3 OR6F1 OR8D1 OR8D2 OR8J1 OR8U1 OR8U8 OR9Q1 PABPC1 PABPC3 PAIP1 PAPSS2 PDE4D PEX5 PGAM4 PHB1 PHGDH PIK3C2G PIK3C3 PINX1 PLEKHF2 POU5F1 POU5F1B PPM1E PRELID3B PREP PTBP1 PTPRK PTPRU RAD51C RBMS3 RBP5 REG4 RHBDF1 RHOT1 RNF135 RPL17 RPL31 RXYLT1 RYR1 RYR2 RYR3 SDK1 SDK2 SLC15A4 SLC22A10 SLC22A24 SLC22A25 SLC22A6 SLC22A8 SLC22A9 SLC3A2 SLIT2 SLIT3 SMC5 SNRNP25 SNX12 SOX5 SOX6 SPG7 ST8SIA1 STON2 TANC1 TANC2 TEK TENM2 TENM4 THEMIS TIMM17A TMED7 TNKS TRIAP1 TRIM21 TRIM37 TRIM58 TUB TUBB TUBB2A TUBB6 TUBB8 TUSC3 UTRN VIPR2 VKORC1L1 VPS37C ZBTB20 ZFAND1 ZFYVE9 ZNF124 ZNF138 ZNF14 ZNF141 ZNF177 ZNF195 ZNF221 ZNF3 ZNF486 ZNF596 ZNF676 ZNF7 ZNF700 ZNF705G ZNF713 ZNF732 ZNF782 ZNF836 ZNF878 ZNF92 ZSCAN9 ZSWIM5

Column: 1471-2164-14-229-S4.doc-0-Gene_or_region
Caption: which four contained known sheep RefSeq genes in the UCSC database (see Additional file **4**)  Additional file 4: Table S5Primers information and qPCR results  Click here for file
Genes (5): ARF4 AVPR1A DGAT1 EGR1 SLC25A3
